Paper: PMC12564742
Gene lists read by software from the paper's tables and supplementary files (Rummagene). Names were converted to human gene symbols, whatever the organism studied; row order is not kept.

Column: gels-11-00785.nxml-Table_3-NAME
Genes (10): F5 F2 F12 F9 F3 ATP5PF F11 F7 F8 F10
